Paper: PMC11675300
Source: Rummagene, which extracts columns of genes from supplementary tables. Genes are given as human symbols even where the study used another organism, and not in the table's order.

Column: genes-15-01580.nxml-Table_1-Protein_Symbol
Genes (10): ANLN, EP400, HNRNPC, MYH9, PDLIM7, RPGR, SMARCA4, SMN1, TRIOBP, TULP1
